Gene lists read by software from the paper's tables and supplementary files (Rummagene). Names were converted to human gene symbols, whatever the organism studied; row order is not kept.

Genes (8): CASP4 COX5A FLT3LG MCAT MITF MMP12 NDP UBN1
Column: main.nxml--HRR_State
Caption: the most AGPs per otolaryngologist were Iowa City, IA, Detroit, MI, and Burlington, VT (**Table 2**)  Top-ranked HRRs in terms of volume of aerosol-generating procedures per ENT between 2013 and 2017IAMIVTMECANHMTNCFLNDTXGAVAMAPA

Paper: PMC7251363
